Paper: PMC3267114
Source: Rummagene, which extracts columns of genes from supplementary tables. Genes are given as human symbols even where the study used another organism, and not in the table's order.

Column: rstb20110275.nxml--gene
Caption: In contrast, other candidate gene associations (**table 2**)  Loci strongly associated with infectious disease susceptibility. For each gene–disease pair the table indicates whether the association was identified by, or confirmed by, a genome-wide association study (GWAS), whether the association should be detectable by exome sequencing studies and whether the minor allele is associated with protection or susceptibility (or whether different alleles are associated with protection and susceptibility = ‘both’)haemoglobin SSLC4A1 (ovalocytosis)CCR5PRPNFUT2Duffy blood groupHLA-DR/DQHLA-BHLA-DQ/DPHLA-Cblood group OG6PDCFHMALTLR1IL-28BMBL2C13orf31CCDC122
Genes (13): CCDC122, CCR5, CFH, FUT2, G6PD, HLA-B, HLA-C, IFNL3, LACC1, MAL, MBL2, SLC4A1, TLR1
